Source: Rummagene, which extracts columns of genes from supplementary tables. Genes are given as human symbols even where the study used another organism, and not in the table's order.

Genes (5): C2 C3 C4A C6 C7
Column: materials-17-05527.nxml-Table_2-Name_of_Alkaline_Activators

Genes (6): C2 C3 C4A C5 C6 C7
Column: materials-17-05527.nxml-Table_5-Group

Paper: PMC11595586
